Source: Rummagene, which extracts columns of genes from supplementary tables. Genes are given as human symbols even where the study used another organism, and not in the table's order.

Genes (11): IL1B, PTGS2, TNFAIP3, CDKN1A, CREB5, MAP3K14, NR4A1, MYCN, IL6, ATF3, GDF15
Column: fgene-13-1072544.pdf-0-Symbol; fgene-13-1072544.nxml--Symbol
Caption: (Figure 5B and Figure 5C), and 11 genes were scored using the MCC algorithm (**Table 2**)  The 11 genes in Table 1 were scored by applying the MCC algorithm for the CytoHubba function in Cytoscape softwareATF3IL6IL1BCDKN1APTGS2TNFAIP3GDF15NR4A1MYCNMAP3K14

Genes (10): TNFAIP3, MAP3K14, MYCN, PTGS2, CDKN1A, ATF3, IL1B, IL6, NR4A1, GDF15
Column: fgene-13-1072544.nxml--Name

Paper: PMC9755192
